Paper: PMC7830819
Source: Rummagene, which extracts columns of genes from supplementary tables. Genes are given as human symbols even where the study used another organism, and not in the table's order.

Column: 13046_2021_1844_MOESM6_ESM.xlsx-Sheet1-Unnamed_4
Caption: The bioinformatics analysis tool Diana lncbase revealed that lncRNA CBR**3**  Additional file 6: Table S3. The mRNAs banding to miR-25-3p
Genes (421): KLHDC10, MEF2D, SOX11, BCL2L11, MAP2K4, ITPR1, ANKIB1, BLTP1, MFHAS1, ABHD13, GIT2, LONRF3, FNIP1, CCNC, BMPR2, KAT2B, RSBN1, SESN3, RAB3C, CXCL5, STYX, NKX2-3, ANKRD28, CDKL5, PER2, DUS2, DUSP5, DYRK2, RFX1, CBFA2T3, PIK3CB, ZFAND1, NFYB, PDE10A, PCDH11X, HAND2, PGBD2, ELOA, TULP4, GFPT2, RIC1, PKDCC, FXR1, SSBP2, ATXN3, LHFPL2, PCDH11Y, ANO8, MPP1, NSMF, ERGIC2, AFF3, ITPRID2, CUX1, SLC9A7, ACOX1, MOAP1, CALN1, COG3, ADRB1, GATA2, ADAMTSL1, DUSP10, PPP1R12A, FBXW7, ADAM19, AFF1, DCAF6, MSR1, TGIF1, MFF, COL27A1, PAXBP1, RAB14, ARHGEF17, BCL11B, GNPDA2, EFR3A, ZC2HC1A, ZFHX4, PCOLCE2, SPRYD4, MIA3, MIER1, TOB1, PRRC2B, C19orf12, PTEN, ALKAL2, ADAM10, C5orf24, TRIO, GLYR1, GLCE, ZDHHC5, SLC25A32, PLEKHB2, ITGA5, SLC38A2, XYLT2, SLC9A1, RGL1, REST, PITPNA, DDX3X, ARRDC4, MBOAT2, ATXN1, PIAS4, SERINC5, GPR137C, GLRA1, HIVEP1, ADCY3, ADAMTSL3, P3H3, FAM24A, GATA6, OSBPL5, LRRC1, PALLD, TCF21, SLC32A1, DENND4B, SLC10A7, NSMAF, SCUBE3, HCN2, FCHO2, LUZP1, NOX4, AGO3, MAPK8, KMT5B, SLX4, FAM135A, RNF180, HYCC2, ARID1B, FHL2, NCAPH2, PPP1R37, TOB2, ZNF521, ZNF287, DAAM1, C11orf24, RNF4, BCL11A, SLC24A3, XPNPEP3, DSC2, TPPP, ZNF827, PAX3, NCKAP5, ZNF385D, SGPP1, FBN1, PCGF3, SYN2, RAB8B, UBE2W, ST6GAL2, SYNJ1, DOCK9, ARMC1, SRPRA, HIPK3, SNX13, SOSTDC1, MYCBP2, GRAMD2B, ANP32E, PEAK1, SH3PXD2A, SERTAD3, PCDH7, UBXN4, KLHL29, LIMCH1, FHIP2A, GPR180, HERPUD2, MMP10, CDCA7L, SOX4, SNN, TMEM255A, TMEM267, FRY, CPEB3, ASPN, RIMS2, RANBP9, DNAJB9, DPP10, SGK3, LIN54, IBTK, USP36, DENND1B, DNAAF9, TEX2, PTPRJ, DDX3Y, APBB2, UCHL5, KLF8, MTMR9, TBC1D12, COX20, UBE2Z, UBASH3B, FZD10, RBM47, RNF38, GPR158, AADACL3, CASD1, NRG1, PAX9, TWF1, TAGAP, PPP1R12C, ZFYVE21, LYST, KBTBD8, RGS17, WWP2, EDEM1, STRN3, RPS6KA4, MYO5A, CELF2, BTG2, PRKAR2B, PLEKHA1, RPL15, MORC3, KLF2, TAFA1, MCL1, MMD, TMEM229A, NEFH, MTF1, YIPF4, CNEP1R1, CBLN4, CPNE8, GPC6, ACTC1, HNF1B, CLCN5, EVI5, TNPO1, MAST4, CCDC186, ITGA6, CCNJL, EDEM3, PNISR, MAGEC2, ATRX, GTF2A1, BAZ2B, KLHL15, ROBO2, RNF44, C21orf91, NSF, PTPRO, MYO1B, IQGAP2, NR4A3, OTUD3, NF2, GNAQ, FNBP4, ESRP1, COL19A1, ZNF24, RAB23, COL1A2, SCAF11, MACIR, CTTNBP2, SLC12A5, ARF1, CCNE2, PTGER4, C8orf44-SGK3, SNAP91, G3BP2, MAP1B, TTC9, TEAD1, SPTBN4, NEFL, SLC39A8, INSIG1, ANKRD44, FMN2, SLC17A6, KLHL14, VPS4B, TECPR2, CNIH1, CACNA1I, ATG14, SLC4A8, NEFM, FHIP1B, REXO1, SNAPC1, TENT4A, FAM20C, SEMA3A, SLC25A36, PHTF2, OTUD4, SLC7A11, PCYT1B, PLXDC2, BAHCC1, JOSD1, GOLGA4, USP28, RHPN2, PTPRK, HIPK1, CPEB4, MED19, PITPNM2, RORA, TET2, TRIM36, FNIP2, HS3ST5, B3GALT2, SH3D19, LATS2, ELK4, CIC, PLEKHG3, FOXN2, NOTCH1, USP45, PHLPP2, FASLG, NPC1, TBC1D8, DNAJB12, RNF141, DMXL1, TPCN1, GRHL1, IDH1, ZEB2, LMBR1L, CPEB2, MAN2A1, ITGAV, PTAR1, PSMD14, PTPRD, EPG5, APPL1, TACC2, ATP6V1B2, KLF4, ZNF721, SCN8A, JMY, GOLGA7, CHCHD10, NKX2-4, EOMES, RBM27, ZFC3H1, TMF1, LRCH1, ARRDC3, ARHGAP24, GOLGA1, PIK3R3, CADM2, WASL, BCAT2, AIDA, RGS3, UGP2, ZNF595, RAD21, PDZD8, CLDN11, ELOVL4, TEF, PDZD2, PIKFYVE, PPCS, NUFIP2, GOLGA3, SELENOT, PCMTD1, CDK16, PAPSS2, GID4, SLC25A16, EPC2, FKBP1A, SOCS6, TBL1XR1, BSDC1, MAP3K20, ITGA8, MINAR1, CDH10, NPNT, CD69
